Paper: PMC12361820
Gene lists read by software from the paper's tables and supplementary files (Rummagene). Names were converted to human gene symbols, whatever the organism studied; row order is not kept.

Column: main.nxml-Table_2-RNA_target
Genes (6): CLDN3, MUC2, OCLN, RPL4, TJP1, YWHAZ
